Paper: PMC8236955
Gene lists read by software from the paper's tables and supplementary files (Rummagene). Names were converted to human gene symbols, whatever the organism studied; row order is not kept.

Column: Data_Sheet_1.xlsx-Table_S2-Table_S2_List_of_383_cancer-related_genes_in_the_panel_of_targeted_next-generation_sequencing
Caption: In this study, a total of 317 HNSCC patients (**Supplementary Table 1**)  Click here for additional data file
Genes (35): BAP1, ARID1B, AURKA, AXL, AURKB, ADAM29, AKT2, AKT1, ACVR1B, APC, ARAF, BARD1, AXIN1, AR, ATM, AKT3, ATRX, ABL2, ADGRA2, BCL6, ARID1A, ACVR2A, ARFRP1, BCL2L11, ARID2, ALK, AMER1, ATR, BCOR, ASXL1, ABL1, BCL2, BCL2L2, BCL2L1, BCORL1

Column: Data_Sheet_1.xlsx-Table_S2-Unnamed_1
Caption: In this study, a total of 317 HNSCC patients (**Supplementary Table 1**)  Click here for additional data file
Genes (35): CDK6, CD79B, BRIP1, BMX, BCR, CDH1, BRCA2, BIRC5, CD274, CDK12, CEBPA, CCND1, BRCA1, CDKN1A, CDKN2A, CCND2, EMSY, CCNE1, CD79A, CARD11, CBFB, CDK8, CCND3, CDK4, CDKN2C, CDKN2B, CDKN1B, BLM, BRD4, CDC73, CBL, BTK, BRAF, BLK, BTG1

Column: Data_Sheet_1.xlsx-Table_S2-Unnamed_2
Caption: In this study, a total of 317 HNSCC patients (**Supplementary Table 1**)  Click here for additional data file
Genes (35): CHEK2, CYLD, DNMT3A, CSF1R, CTNNB1, DDR2, EPHA2, CRKL, CRBN, CHD2, CHEK1, EGF, DOT1L, CIC, CSK, CSNK1A1, EPHA7, CUL3, DPYD, EP300, CTCF, DICER1, EGFR, CXCR4, EPHB1, CYP2D6, CHD4, EPHA5, CYP2C19, CTNNA1, EPHA3, CRLF2, DDR1, CREBBP, DAXX

Column: Data_Sheet_1.xlsx-Table_S2-Unnamed_3
Caption: In this study, a total of 317 HNSCC patients (**Supplementary Table 1**)  Click here for additional data file
Genes (35): ERBB4, FANCE, ETV6, FGFR3, FGF14, FGF19, EZH2, FGFR2, ETV1, FGF3, FGF4, FANCA, FGFR1, TENT5C, FGF23, ESR1, FBXW7, ERG, FAT1, ERBB3, FANCC, FGF10, ERRFI1, ETV4, FANCD2, ERBB2, FANCF, FGF6, FANCG, FAM135B, FAS, FGFR4, ETV5, FANCL, ERCC1

Column: Data_Sheet_1.xlsx-Table_S2-Unnamed_4
Caption: In this study, a total of 317 HNSCC patients (**Supplementary Table 1**)  Click here for additional data file
Genes (35): HSD3B1, GNA11, FRS2, GRIN2A, FUBP1, HCK, GLI1, GATA3, FLT4, FOXP1, FYN, HNF1A, GID4, HRAS, H3-3A, GSK3B, GNA13, FLCN, HGF, GATA1, GLI3, GATA6, FLT1, GATA4, GRM3, FGR, GNAQ, FLT3, GNAS, GLI2, FOXL2, GABRA6, FH, GATA2, HSP90AA1

Column: Data_Sheet_1.xlsx-Table_S2-Unnamed_5
Caption: In this study, a total of 317 HNSCC patients (**Supplementary Table 1**)  Click here for additional data file
Genes (35): IRF2, JUN, KRAS, ITK, KDM5A, IRF4, KMT2A, KEAP1, IKBKE, KDR, IKZF1, LMO1, KEL, INPP4B, KMT2C, IGF1R, IRS2, IGF2, KMT2D, KDM6A, IL7R, LRP1, JAK1, IDH1, LRP1B, LCK, INHBA, KAT6A, JAK3, JAK2, IDH2, KDM5C, KLHL6, KIT, LIMK1

Column: Data_Sheet_1.xlsx-Table_S2-Unnamed_6
Caption: In this study, a total of 317 HNSCC patients (**Supplementary Table 1**)  Click here for additional data file
Genes (34): NF2, MAP2K4, MYC, MCL1, MYD88, MEF2B, MYCN, MST1R, NF1, NFE2L2, MAP2K1, MITF, MUTYH, MSH6, MDM4, MED12, MAGI2, MAP4K5, MDM2, MSH2, MS4A1, MEN1, MET, MAP3K1, MAP2K2, MRE11, LZTR1, MYB, MTOR, MYCL, NEK11, LYN, MPL, MLH1

Column: Data_Sheet_1.xlsx-Table_S2-Unnamed_7
Caption: In this study, a total of 317 HNSCC patients (**Supplementary Table 1**)  Click here for additional data file
Genes (34): PRKN, PMS2, NTRK2, PAK3, NRG3, PIK3CB, PDGFRA, PIK3R1, NOTCH2, PIK3CA, PIK3CD, PDK1, PAX5, PIK3R2, NOTCH3, NTRK1, NTRK3, PBRM1, PLA2G1B, NOTCH1, PIK3C2B, PIK3CG, NRAS, NSD1, NKX2-1, NRG1, PLCG2, PDGFRB, NFKBIA, NUP93, PKD2, PALB2, NPM1, PDCD1LG2

Column: Data_Sheet_1.xlsx-Table_S2-Unnamed_8
Caption: In this study, a total of 317 HNSCC patients (**Supplementary Table 1**)  Click here for additional data file
Genes (35): RBM10, PTCH1, PPP2R1A, PRDM1, PREX2, PTK6, RPTOR, RAD50, PTK2, PRSS8, RICTOR, RUNX1T1, QKI, RUNX1, RET, POLD1, RANBP2, RAF1, RXRA, POLE, RB1, ROCK2, RNF43, PTPN11, PRKAR1A, SDHA, RARA, RAC1, PRKDC, PTEN, RAD51, RIT1, ROS1, PRKCI, ROCK1

Column: Data_Sheet_1.xlsx-Table_S2-Unnamed_9
Caption: In this study, a total of 317 HNSCC patients (**Supplementary Table 1**)  Click here for additional data file
Genes (35): SRC, SNCAIP, SDHC, SMARCA2, SETD2, SUFU, STAT3, SLIT2, STAT4, SOX9, TCF7L2, SOCS1, SPTA1, TBX3, SMARCA4, SMAD3, SOX2, SYK, SMARCB1, SDHB, SPOP, STK24, SPEN, SMO, SIK1, SF3B1, STK11, SDHD, TEK, TAF1, SOX10, STAG2, SRMS, SMAD2, SMAD4

Column: Data_Sheet_1.xlsx-Table_S2-Unnamed_10
Caption: In this study, a total of 317 HNSCC patients (**Supplementary Table 1**)  Click here for additional data file
Genes (33): U2AF1, TNK2, UGT1A1, TGFBR1, WEE2, TET2, TNFAIP3, TMPRSS2, TP53, TOP1, TSC2, ZNF703, TNFRSF14, TOP2A, ZNF750, YES1, VEGFA, TSHR, TIE1, WT1, ZBTB2, WEE1, XIAP, TNFSF11, XPO1, ZNF217, TYK2, TGFBR2, TSC1, VHL, TPMT, TERT, CCN6

Column: Data_Sheet_1.xlsx-Table_S7-Table_S7_Summary_of_genes_with_actionable_alterations_across_different_anatomic_sites
Caption: In this study, a total of 317 HNSCC patients (**Supplementary Table 1**)  Click here for additional data file
Genes (26): PALB2, NF1, TSC1, BRCA2, CDKN2A, EGFR, CDK12, NRAS, BRAF, ERBB2, FGFR1, PTCH1, HRAS, PIK3CA, MDM2, AKT1, KIT, MET, SMARCB1, CHEK2, KRAS, CDK4, BARD1, ATM, PTEN, BRCA1
